Paper: PMC8414725
Source: Rummagene, which extracts columns of genes from supplementary tables. Genes are given as human symbols even where the study used another organism, and not in the table's order.

Column: 13046_2021_Article_2055.nxml--Type
Caption: A total of 58 RTKs have been identified to date [**1**]  Prognostic profile of RTK family subtypes in pancreatic cancerP-valueEGFRUnfavorINSRPDGFRAFLT1FavorFGFR1PTK7NTRK1ROR1MUSKMETTYRO3TIE1EPHA1RETRYKDDR1ROS1AATKLTKSTYK1
Genes (40): PDGFRB, ERBB3, FLT4, KDR, IGF1R, ERBB2, ALK, EPHB1, TEK, MST1R, INSRR, FGFR3, FGFR2, DDR2, EPHB3, LMTK3, FLT3, ROR2, AXL, CSF1R, EPHB2, EPHB4, EPHB6, EPHA8, EPHA5, COX8A, EPHA3, ERBB4, KIT, EPHA6, EPHA2, LMTK2, ST6GALNAC4, MERTK, NTRK3, FGFR4, EPHA10, NTRK2, EPHA7, EPHA4

Column: 13046_2021_Article_2055.nxml--RTK
Genes (21): TIE1, TYRO3, EGFR, PTK7, EPHA1, NTRK1, FLT1, STYK1, MUSK, OCA2, MET, RYK, LMTK1, DDR1, ROS1, RET, ROR1, LTK, INSR, FGFR1, PDGFRA
